Gene lists read by software from the paper's tables and supplementary files (Rummagene). Names were converted to human gene symbols, whatever the organism studied; row order is not kept.

Genes (38): ANP32E, ARF1, ARFIP1, C1QBP, CAST, CAVIN1, COPG1, ECHS1, EIF1, EIF3E, EIF5A, FABP5, GALNT13, H2AX, H3-3A, HSP90AB1, MIF, NAP1L1, PAFAH1B2, PARK7, PDXK, PFDN5, PNN, PPIB, PPM1G, PSMB7, PTGES3, RHOC, RPL22, RPL24, RPL9, RPS14, RPS28, S100A11, SNRPD1, TAGLN3, UGDH, UGT1A3
Column: oncotarget-07-76551.nxml--Gi_Accession
Caption: quantified with at least a 2-fold change with statistical significance (p-value < 0.05) (Table **1**)  Details about differentially expressed proteins upon CS-6 treatment, showing > 2 fold up- or down-regulation with statistical significanceC1QBPHSP90AB1ECHS1NAP1L1RPS14MIFPAFAH1B2RPL24FABP5PTGES3RPL22PPIBEIF3ERHOCPNNPPM1GCASTS100A11PSMB7H3F3APFDN5PDXKRPS28H2AFXEIF1ANP32EPARK7UGDHARF1SNRPD1ARFIP1RPL9PTRFEIF5AUGT1A3COPGGALNT13TAGLN3

Paper: PMC5363529
